Gene lists read by software from the paper's tables and supplementary files (Rummagene). Names were converted to human gene symbols, whatever the organism studied; row order is not kept.

Genes (1890): TNNT1, UMPS, GDAP2, AFP, FERRY3, RBCK1, DSG1, SLC26A3, ATP6V0A2, IFT43, ESCO2, COLGALT1, MFSD2A, DPM1, TXNL4A, CLDN10, NPC2, ADAM9, PHGDH, PIK3CD, GUSB, PANK2, FANCE, SLC25A15, INPP5E, PRG4, GNRHR, FOXN1, GUCY2C, SFRP4, POLH, PDSS1, COX4I2, TRAPPC6B, CRIPT, WFS1, CARS2, MPL, RECQL4, TOE1, IRAK4, PGAP1, COLEC11, PIK3C2A, NFS1, TRIM37, SLCO2A1, PPP2R3C, SGCA, IBA57, NDUFAF5, FKTN, LMNA, ITPA, IDH3B, CDC14A, AGRN, PIGS, XPNPEP3, KLHL7, CREB3L1, TBX21, PCSK1, CLCF1, ALDOB, EPG5, SLC7A7, NAGLU, LIPE, AMN, HMGCL, SNX14, MOCS1, GLRX5, IFT122, ABCG8, GINS1, CNGA3, BMPR1B, PEX5, CYB5A, PDE10A, SLC45A2, SLC34A3, POP1, F10, SLC39A4, AP3B2, ISCA1, STAT2, TSEN2, PDHB, SLC11A2, MSRB3, NFASC, ALG11, KRT10, RSPH1, GPX1, ABCB11, SORD, AEBP1, AGPS, BCS1L, SCNN1G, SOX18, NDUFAF4, CYP7B1, MCOLN1, PADI3, TOP3A, PNP, FSHB, B3GAT3, PPT1, USH2A, HGSNAT, EMP2, FBXL4, IL7R, CA8, MLC1, ELP2, CTSF, VWA1, ERCC4, EMC10, TRAPPC9, SLC3A1, TDP2, PIK3R5, GNS, CYP4V2, UNC45B, CDIN1, B4GALT1, SMARCD2, SDR9C7, TP73, TRIP13, GCDH, NBN, SLC2A2, TBCK, PEX11B, ECHS1, GJC2, PNPLA1, KATNB1, ATP8B1, ZAP70, UBE3B, ERBB3, MMP20, CD36, IL11RA, ARL13B, GCH1, XDH, PRDX1, UGDH, ARV1, RIPK1, CHRNA1, HES7, TSEN54, SCARB2, F5, VPS37A, ACADVL, FTO, SURF1, CLDN1, EMC1, TARS1, GSR, RARS1, SLURP1, PDXK, PYCR1, RFX5, FKRP, GRN, ABCG5, GATA5, ACTA1, CCN6, GFI1B, LMAN1, CSF2RB, TYROBP, FARSB, TREM2, MCM3AP, HARS2, MLH1, KATNIP, MYO7A, AMACR, TGM5, ERLIN2, ERAL1, ACOX2, RP1L1, TTI2, QARS1, RBBP8, HACE1, DYNC1I2, BUB1B, MATN3, TMX2, MPDU1, SC5D, LAMC2, MYO9A, TCN2, IL10RA, CRYBB1, SMOC1, AHI1, RBM8A, OTOA, ARMC9, ADAMTS2, VPS33B, BMP1, DTNBP1, TBX4, GAA, ISCU, DYNC2H1, BCHE, FAT4, INPP5K, ALPK3, UBE2T, FAH, AK2, SEC23B, DPYS, GLIS3, IMPG2, DNAH17, ALMS1, P3H2, UROD, ALDH7A1, RORC, IGFALS, MTRFR, COASY, MOGS, HYDIN, BSND, PGAP3, NSUN2, GYS2, AK1, MYL3, CRYBB3, AKR1D1, PTPRO, UQCRB, CLCNKB, PIGO, DNAJC21, LIPT1, HMX1, SCNN1B, PLG, PUS7, NR0B2, ATP6V1E1, PEX26, HPDL, CLDN19, SLC24A5, SNX10, GP1BB, KIAA1549, PCDH12, IDUA, IREB2, NDUFV2, CSF3R, TYR, TWNK, DHX38, ARSA, HOGA1, EOGT, UCHL1, DIS3L2, RHO, C12orf57, ABCA1, MGME1, STIM1, FGF23, DLAT, GLI1, KISS1R, RCBTB1, DOCK6, KDSR, NNT, GEMIN5, NAXD, DDHD2, D2HGDH, VPS33A, KIAA0586, DUOXA2, NCAPD3, GALT, CPS1, TNFRSF11A, CLN3, HPS1, SLC25A22, CLN5, SPAG1, DMXL2, VDR, ZNF341, TRMU, LBR, FREM1, KY, PYCR2, ALG8, PEX7, NEUROG3, RELN, FBLN5, MAGI2, PRPH2, MYORG, MC4R, CR2, SZT2, RAX, WDR19, TSFM, SCN1B, TBX6, MFN2, NALCN, ADGRG1, TRPV6, CLPB, RNASEH1, TTPA, KRT85, TYRP1, PTF1A, CYP2R1, HYCC1, EML1, TTLL5, GRM1, IRF9, LCA5, RAB28, SLC35C1, HFE, HSD11B2, COX20, RSPO4, PTS, BBS2, RSPO2, COL6A1, GPHN, POR, CHRNA3, DEGS1, ABHD5, TAF13, IL21R, CIB2, DDHD1, MPZ, DNMBP, MMP13, GSS, ITGA6, PEX12, TONSL, ABCA3, TPRN, PLCD1, AIRE, TRIT1, LHX3, CUBN, ASAH1, CWF19L1, ROBO3, LINGO1, F7, F12, CEP290, ADAMTS3, PDE6B, ALDOA, VPS45, TMEM237, MSH2, GPAA1, ADSL, DNAJC19, EXOSC8, DNAH5, KREMEN1, WNT7A, DNAH2, TELO2, TENM3, LTBP2, DARS2, AFG3L2, MME, CYP2U1, VRK1, KIF1C, GFM1, ERCC6L2, CYP11B2, MPDZ, RAB23, CASQ2, MSTN, GNMT, FCN3, TMEM138, WDR1, GLE1, CNPY3, ALG1, TMTC3, ITGA7, ORC6, EDARADD, ITGA3, TPP2, ANO6, MRAP, SLC10A7, OGDH, GLRA1, AP4M1, PCCB, DLD, BBS12, UFC1, EPB41, CCDC174, GCK, CIT, LAMC3, PTH1R, NDUFS8, NARS2, SUCLG1, DHPS, MGP, BRCA1, CHST14, MESP2, MECR, AGXT, CCDC39, GRIK2, EIF2B3, GRHPR, UNC13D, ITPR1, CNNM2, LRP5, IMPA1, CD3G, MRPS2, MTFMT, CACNA1B, NT5E, PIGU, EXOSC3, OXCT1, IFT81, SGCB, MCM9, WNT2B, MMUT, TCTN3, TMIE, GPI, SERPINF1, POMP, SLC16A1, SERPINB8, DNAJB13, IARS1, DENND5A, MCCC1, SLX4, ADK, FBP1, OPA1, COL6A2, B3GALT6, MYF5, ATCAY, LNPK, DDX59, IL2RA, PEX19, EVC2, NME8, RPL3L, CEP78, CARD9, PMP22, KCTD7, SLC25A46, CTPS1, TBCE, TMPRSS3, GYS1, TRAK1, FMO3, IGHMBP2, CPT1A, ADAMTS13, STAR, DOK7, OTOG, SH3TC2, TRIM2, COLQ, ERCC2, NDUFB8, SMPD1, FGD4, OSGEP, UQCRFS1, CATSPER1, MTO1, ABAT, NMNAT1, PDE2A, DCC, PERP, ERCC5, CYP26C1, B3GALNT2, CPA6, SCYL2, MYO3A, TECRL, COL27A1, LDHD, CYB5R3, GCLC, ASPH, SLITRK6, HEPACAM, COL18A1, MMP21, CLDN14, TIMMDC1, ALDH5A1, NUP62, CDH11, PAX1, CRPPA, GRID2, BBS4, NTNG2, MMADHC, TRNT1, DNM1L, APRT, GDF1, CDH23, LMBRD1, LHFPL5, MFRP, STT3A, NR2E3, GALNT2, FUCA1, SUCLA2, TANGO2, ORC1, RYR1, COL7A1, RFC1, DCDC2, FOLR1, ELAC2, GPR68, TNFRSF13B, GFPT1, PIGF, CCT5, CTSA, PEX6, TPO, GORAB, ATP13A2, DAAM2, PITRM1, MKKS, ADAMTSL2, UNC45A, AGT, NDRG1, FUT8, OTUD6B, PGAM2, ST14, ALG3, TMC1, HOXB1, TF, AMT, ERCC8, EXTL3, ALX4, AP1S1, COPB1, PKD1L1, WBP2, ALDH1A3, LMOD3, NHLRC2, TRIP4, MRPS22, TK2, CEBPE, SCNN1A, LDLR, DPAGT1, PPIP5K2, LRP4, RAD51C, LIPA, NDUFS7, MEFV, LPIN1, MCM10, WDPCP, TMEM70, KRT1, HGD, YARS1, KCNJ10, EVC, G6PC3, FZD6, SERPINH1, LAMA3, MMAB, ETHE1, KYNU, GP9, TTC21B, COA6, OTOGL, MYOD1, DBH, CLCN1, MTR, CRB1, IL2RB, FGB, HGF, AUH, FCSK, LHCGR, TUBGCP6, GCNT2, ACAD8, UQCRC2, CACNA2D4, PDSS2, PEX1, TALDO1, DYSF, LTC4S, MYO5A, CERS3, CD8A, ELP1, KRT83, PLOD2, ACAT1, HPS6, EIF2B5, LAMA2, ASCC1, WDR62, LIAS, DRAM2, SLC12A6, TULP1, GNB3, MARS1, FIG4, PEX3, PHYH, CABP4, KLHL3, SCN9A, PC, APOE, DNASE1L3, OPA3, DSC3, ITK, WNT1, XPC, CHMP1A, IMPG1, SAMD9, TRAPPC4, SIX6, DHODH, CD3E, CD55, PDX1, RIC1, HINT1, GALNS, ADAMTS18, CLPP, KERA, CTSK, HELLS, SOD1, CA12, SELENON, DZIP1L, OBSL1, MICOS13, INPPL1, EARS2, MMP2, MUSK, GALC, SHMT2, KIF14, FANCM, ECM1, PAH, SLC4A4, APOC2, TFRC, PUS3, TMEM231, ADGRV1, RIPK4, CTSC, IL36RN, LAMA1, DYM, TIA1, NDUFAF3, COL11A1, REC114, KRT18, SLC1A1, NXN, ALB, NEK8, NRXN1, CABP2, SOHLH1, RUBCN, IL17RD, CLCN2, BFSP1, SLC2A10, LSS, EPM2A, POMT1, OTOF, PMPCB, AVIL, ALAD, AP4E1, RALGAPA1, HJV, NGF, ACAN, M1AP, HERC2, LIFR, CNTNAP1, FDFT1, RASGRP1, CD27, NEK9, CYP1B1, AGL, RTTN, PRSS56, CSTB, PNKP, C2CD3, PREPL, ZMPSTE24, MADD, CYP17A1, CC2D2A, SYNE1, HSPA9, F2, RPIA, EDAR, ALKBH8, DNM2, SLC19A2, ANK3, SCO1, ABHD12, CHRND, COL4A3, CYP4F22, SACS, SUFU, TAT, P4HTM, TUBGCP4, CYP27A1, SLC37A4, PCNT, UNC80, MSTO1, AAAS, AIPL1, TRH, ESR1, LIG4, CRTAP, NEK1, SCUBE3, SLC29A3, MYO6, SLC25A26, SEPSECS, ACADM, STAT5B, LFNG, FGG, TAF6, HPSE2, ASL, LAT, ATP2A1, DNAJC6, CD59, ACP5, MPI, B4GALNT1, MAN2B1, ABCC6, ROR2, LIPC, ASPA, CA5A, DCAF17, LGI4, TTC21A, VMA22, HSF2BP, CLDN16, PPA2, TG, PLCB3, BBS5, USH1C, CDT1, CSPP1, CCDC40, AARS1, PADI6, ACY1, VPS51, SPTBN4, ANKLE2, WARS2, DSG3, COL4A4, GTPBP3, SPEF2, PRLR, NDST1, CP, ACOX1, FREM2, C1QC, PIGG, TMEM126B, PRUNE1, ASNS, GAN, SLC5A7, ASS1, EPS8L2, ADA2, ADAMTS17, PRSS12, FLVCR1, DHCR24, SP110, HSD3B7, MASP1, DCHS1, MYO18B, CEP120, DNAH8, KIF7, POPDC1, PROC, SLC25A4, PDHX, EXT2, SLC35D1, LIPH, GRIP1, SLC26A4, AGPAT2, STRA6, RDH12, TTC7A, SLC27A4, WDR72, SCO2, GLYCTK, CRADD, RNASEH2A, SCN5A, PCCA, GDF6, DOCK3, DOCK7, CSF1R, NDUFA8, MPZL2, COX6A1, TTC12, POMGNT1, MARS2, LAMB1, PDE6D, EIF2B4, TSPEAR, DSG4, PIGB, NDUFS4, DNAH9, EXOSC9, RAB3GAP1, NDUFS6, GGCX, AP4B1, SRD5A2, ALG12, CNGB1, PEX16, SLC6A9, BLTP1, MITF, RAG2, SDHB, SLC24A4, NPHP1, NPHP4, GOT2, LIM2, STAMBP, ATOH7, TRMT1, FH, SMARCAL1, FLAD1, ACADS, SLC12A1, CSGALNACT1, SLC35A1, TH, GJB2, ADD3, TEC, FOXRED1, TCTN2, UPB1, PROM1, TRAIP, LTBP1, UBA5, HESX1, TRIM32, PEPD, SARS2, LMBR1, MEGF10, SERAC1, RP1, TYK2, FOXE1, SLC25A42, DPYD, SH3PXD2B, CASR, ATP7B, GRXCR1, TRPM6, MALT1, IQCE, GPSM2, FBXO7, HMGCS2, MIPEP, PROS1, OAT, PGM1, UROS, GDAP1, TUBGCP2, IL12RB1, SLC22A12, FGF3, LRBA, ERCC3, SDHD, NAGS, ZNF423, SQSTM1, ALDH3A2, GYG1, MLYCD, HBB, MED23, POMC, CYP27B1, DLL3, MSH3, GHRHR, PRDM5, ADAMTSL4, PPCS, RTN4IP1, POLG, CFI, NUP93, DNAAF19, COQ6, CYC1, PIEZO1, ARL6, GLDC, JAGN1, COL6A3, MAN1B1, WHRN, MRPL3, TNFRSF10B, ROGDI, CNNM4, IFT140, ASPM, ALOX12B, IFT27, IVD, LONP1, LAMB2, VAMP1, IHH, SEC23A, CEP57, PNPT1, ANTXR2, ALOXE3, TNIK, AMH, PTPRQ, CLMP, PEX13, GHSR, PISD, MAPKBP1, PYGL, TACR3, CDK5RAP2, ERCC1, DHX37, PSAP, PIGV, SBDS, METTL23, IDH3A, ALG14, CEP83, NPHP3, SLC12A3, RNF216, PMS2, LTBP3, NEK10, KCNE1, TMC8, IFT172, ALPL, UGT1A1, VPS13A, AHCY, YIF1B, FOXI1, NANS, SYT2, SPEG, UNG, TMEM165, GIPC3, MYSM1, MYL1, PKP1, CBS, GLB1, ATG7, ATP5F1D, NPC1, ESPN, NAXE, EDNRB, HS2ST1, F13A1, WNK1, PHOX2A, PLCE1, SNAP29, BRF1, SLC17A5, SLC18A3, GAD1, CD81, PLEKHG2, ACADSB, PEX10, ANKS6, WWOX, C19orf12, ZBTB11, C2orf69, TJP2, DDC, COQ8B, AP4S1, SUOX, PLEKHG5, PAPSS2, FMN2, DNAI2, TBC1D2B, ATP6V0A4, HFM1, BRCA2, ENPP1, GSX2, USB1, PLCZ1, PAX7, ADARB1, QDPR, NTHL1, STRC, VHL, ISG15, THG1L, CTNS, VIPAS39, CAPN15, RARS2, EXOSC2, SAR1B, IQCB1, FANCA, MTHFS, EGF, APTX, CEP104, RDX, HYLS1, PHKB, GATM, CHST6, TRAPPC11, SERPINC1, B4GALT7, TMC6, PSPH, BCKDHA, HPD, FGF5, TMEM222, MCCC2, GUCY2D, NEMF, STAC3, NHLRC1, LRSAM1, FANCC, RFXANK, SLC25A13, LRPPRC, FAM20A, CLEC7A, HTRA1, TPI1, NDUFC2, AGTPBP1, KCNQ1, LARP7, RAD50, MTMR2, CDAN1, NBAS, OXR1, SGSH, GLDN, HAX1, ATM, CEP164, GIMAP5, COL17A1, DNAJB2, METTL5, NADSYN1, TMEM216, SLC4A1, ALG2, NUP107, FYCO1, LHB, KCNA4, MAG, ARSB, TGFB1, TCAP, DNAH11, CRYAB, SLC24A1, SKIC3, ITGB2, NCKAP1L, TMEM260, PINK1, CPOX, TMPRSS15, DOLK, HK1, RPGRIP1L, SVIL, CAD, NBEAL2, GFER, SLC52A2, COQ9, GPC6, HERC1, DSP, SLC5A5, PRKN, PTPN23, TRDN, ANO5, MPV17, DYNC2LI1, GCM2, NDUFS2, STX3, B9D2, SLC1A4, ETFDH, AQP2, SIL1, PIGM, MCEE, ORC4, PATL2, TRIP11, PRICKLE1, ZNF469, CACNA1D, PDE6C, COL3A1, PLCB1, C1QBP, ADSS1, CFL2, MYL2, TP53RK, FDXR, H6PD, RNF168, PLOD3, CANT1, ZNF142, NCF2, ZP1, TRMT10A, SAG, MICU1, NPR2, GALE, NDUFV1, CHAT, LCT, DNAH1, CYB561, NDUFAF1, HSD17B4, SLC6A19, TECTA, CDH3, CC2D1A, LRPAP1, POC1B, PRX, MEOX1, PCYT2, DARS1, KDM5B, DOCK8, TSHB, FTL, LIPN, FLG, SLC44A1, CRYAA, CAPN3, MRPS16, KLC2, SYNJ1, RAB3GAP2, ITGB4, ZNF335, ARG1, PCK2, IL12B, SGCG, SPG11, TRAPPC2L, DST, POLE, SOST, LYRM7, POLR3A, GNPTAB, NR1H4, GRM7, PGAP2, SLC22A5, NEB, TASP1, WNT10A, PLD1, SLC26A2, WIPF1, TTC29, ETFB, RELT, ILDR1, HAAO, NDUFS3, TFR2, MOCS2, PMM2, ZC3H14, PFKM, FLNB, PIGL, MYO15A, COLEC10, DCLRE1C, ALDH18A1, BTD, CUL7, GTPBP2, ACO2, ALDH4A1, TBX15, KCNJ1, NFU1, CPN1, PNPLA2, SLC5A6, P2RY12, KRT8, IGF1R, DHH, BIN1, PCDH15, NCF4, HOXA2, XPA, MYD88, CACNA2D2, AASS, NUBPL, FBXL3, MLPH, TREX1, FARS2, DNAJC12, LMF1, UBR1, CNGB3, ETFA, MMACHC, VAC14, ZNF408, PXDN, IFT52, SELENBP1, HADHA, GHR, FTCD, RAG1, FCHO1, TTC19, MSH6, MTHFR, PNPO, MGAT2, CNTNAP2, TSHR, TMEM107, MPO, NDUFA9, WDR35, STAG3, GNAT1, NUP85, ATP6V1B1, JAM3, ALG6, DHCR7, CYP11B1, GBE1, VLDLR, PCBD1, CRLF1, LYST, MYBPC1, SLC2A1, TRIOBP, B3GLCT, SPTA1, HPS4, TEX14, FERMT1, COX15, MFSD8, DHFR, GJB3, UVSSA, NAGA, HR, DBT, TAC3, VPS53, MCPH1, TAPT1, PPIL1, MAB21L2, SAMHD1, RTEL1, ROM1, EFEMP2, ALX3, SLC34A1, ATR, NUP133, MTTP, EIF2B1, COG7, PUS1, COL25A1, TTN, DES, KCNJ16, GLUL, HEXB, KCNJ13, TACO1, SLC6A5, RDH5, ADAR, KCNJ11, CTH, KARS1, CTNNA2, KIAA0825, KRT5, HSD17B3, ZMYND10, SLC6A20, ANO10, DNAAF3, ESRRB, RD3, MOCOS, SLC12A5, SPINK5, MKS1, FADD, IGFBP7, CHRNE, HOXC13, GMPPB, GJB6, ALG9, ITGA8, LCAT, ISCA2, WDR45B, SLC6A17, KIAA0753, ATP6V1A, POMT2, ATF6, CHRNG, GPT2, TUSC3, COL13A1, SUMF1, STN1, SPINK1, AIMP1, HSPD1, ALS2, ANK1, DNAI1, BBS10, AGA, FXN, SLC25A1, LPL, SDHAF1, LEPR, CHST3, SMO, GRM6, HPS5, LRRC32, GMPPA, MYPN, CCDC47, HLCS, EIF2AK3, MYLK, GCGR, PAX3, CYP24A1, TTC8, INVS, L2HGDH, MYO1E, ERCC6, STIL, PPARG, FOXE3, LIPT2, ABCC8, ABCB4, TBX19, CPAP, CIB1, HADHB, CDK10, NDUFAF6, NCF1, PRF1, TPP1, SDHA, RRM2B, OCA2, CPLANE1, PIGN, PDZD7, GNPAT, TRHR, UGP2, RFT1, PIGT, DIAPH1, HAVCR2, KLKB1, KCNV2, TMEM126A, MC2R, IRX5, SPTBN2, ECEL1, MYO5B, AP5Z1, SPARC, CHKB, FANCD2, SLC5A1, SLC7A9, MYBPC3, SLC2A9, EXOC6B, REN, F13B, EYS, CEP135, PHKG2, POU1F1, FAR1, SLC12A2, NDUFAF2, SLC5A2, TMEM67, DAG1, CCNO, SLC19A3, SGCD, STRADA, C8B, KRT25, TNFRSF11B, C1QA, RAB33B, PARS2, MED17, SYNE4, NTRK1, HPGD, LRAT, DNMT3B, GFM2, PIP5K1C, PCYT1A, CPT2, ARFGEF2, HTT, ARPC1B, PRKRA, AFG2A, WNT10B, C1QB, CD3D, P3H1, RNASEH2C, AMPD2, CHSY1, SLC25A19, BCKDHB, ATAD3A, MEGF8, GPNMB, DZIP1, NGLY1, FGA, SLC25A20, BPGM, GNE, TBCD, PGM3, CEP112, PLOD1, AP3B1, GOSR2, MAT1A, SCN4A, IKBKB, ADA, EIF2B2, MDH2, SLC9A3, POMGNT2, EDN3, AMHR2, DPH1, PYGM, BBS1, AKR1C2, FGFR3, FANCF, TBC1D24, BMPER, TKT, PNPLA6, ACAD9, ITGA2B, CEP41, CWC27, RPGRIP1, SFXN4, LTBP4, HARS1, MYH2, INS, RAB27A, RSPO1, NPHS1, SGPL1, NARS1, GBA2, HHAT, B9D1, YARS2, XYLT2, SPR, CTSD, GP1BA, GLRB, SRD5A3, QRSL1, FRAS1, KRT14, DDR2, SLC4A11, RFX6, KIF1A, CORO1A, AGTR1, SERPINA1, GALNT3, COL1A2, NT5C3A, LDLRAP1, MMAA, SLC25A3, IYD, DMGDH, JAK3, SLC25A38, ALX1, HSD3B2, USH1G, RLBP1, SECISBP2, SULT2B1, DONSON, COG5, PLA2G7, CTC1, VPS13C, SI, PRMT7, ARL3, ACP4, MYH7, LZTR1, PITX3, GALK1, MASP2, FA2H, COX4I1, IRF8, RIN2, PYROXD1, VPS13B, SLC52A3, CRB2, ABCC2, TGM1, GM2A, FANCI, POC1A, MSMO1, CEP152, LAMB3, HTRA2, APOB, FKBP10, HEXA, NDUFA10, PLAA, NKX3-2, ANTXR1, HIKESHI, CFTR, NADK2, COX16, PLA2G6, SMG8, NIPAL4, DCPS, BRAT1, IPO8, JUP, GPD1, PSMB10, IFT80, CA2, POLR3B, SUN5, HIBCH, IL6ST, CAPN1, ACE, LARS2, EXOC2, PMPCA, MERTK, GAMT, NKX6-2, C5, ADCY6, CD79A, GH1, KDELR2, SNAI2, PTRH2, BSCL2, PJVK, DUOX2, LRIG2, ACTL6B, CLN6, TTC5, C8A, WDR4, CLCN7, PPIB, SLC33A1, RAPSN, RNASEH2B, HPS3, ABCA12, MVK, PPP1R21, SLC10A1, DOCK2, PTPN14, LOXHD1, FASTKD2, CCBE1, C3, TPK1, TCIRG1, ALDH6A1, LPAR6, VPS41, CEACAM16, ZBTB24, DSTYK, PRKCD, TGDS, ABCA2, INTS1, DHTKD1, FECH, ITGB6, CYBA, KIRREL1, NDUFS1, EIF2AK4, PSAT1, HSPG2, SERPINB7, VWF, MANBA, CFAP410, COQ4, CRBN, DSC2, ORAI1, BBS7, FLVCR2, SLC25A12, AARS2, PIEZO2, SMOC2, TECPR2, TMPRSS6, ABCA4, INSR, MCM4, PEX14, SLC34A2
Column: 41525_2023_383_MOESM2_ESM.xlsx-Supp_Table2_ChinaMAP_GCR-SYMBOL
Caption: Supplementary Tables 1-11

Genes (1719): MMP20, UGT1A1, ALDOB, SEC23B, CEP152, WDR72, ACADVL, ALS2, WNT10B, KRT1, CTSF, CPOX, ASAH1, TUBGCP4, PLD1, SLC27A4, USH2A, MFSD8, CHST3, RAG1, TRIM2, FOXN1, TUBGCP6, TCTN2, KCNA4, COL3A1, ABCA4, EMC10, RUBCN, AGT, VWF, SLC25A20, CDT1, COG7, PEX13, JAK3, KCNV2, P3H2, AMN, KCNJ16, MTFMT, GNB3, SLC12A1, TAF6, VARS2, MBOAT7, CNTNAP1, PDZD7, SEPSECS, TRNT1, ACOX2, EIF2B2, CRB1, PRUNE1, PGM3, SOD1, LNPK, SRD5A3, IARS1, DNM2, GMPPA, WHRN, EDAR, SLC17A5, TSHR, COX4I2, BRAT1, COA6, PAH, DCHS1, SERPINA1, NPHS1, AFG3L2, GCH1, COL11A2, UROD, LRP4, FDXR, SLC12A6, DEAF1, ALDH5A1, CRYAB, SARS2, ERLIN2, VPS33A, HYLS1, OTOG, LTBP2, RIPK4, SLC6A3, GJC2, SCNN1B, DOCK2, NEK10, APOC2, GDF6, GDAP2, UQCRB, NDUFAF5, TMEM70, ABCG5, MICU1, CLMP, PLCD1, ALPL, HPS5, FMN2, TXNL4A, COG5, UPB1, MYO9A, CSGALNACT1, ITK, LAMA3, SLC44A1, ABCC2, TKT, CR2, TMEM216, ATP6V1B1, BUB1B, NPC1, LIAS, UBE3B, MARVELD2, GALM, MITF, PROS1, METTL5, GOT2, LCAT, CA12, CEP120, TBX15, ERCC4, GNE, DNAL1, HARS1, SLC6A17, CTSD, STX3, PMPCA, SLC25A38, MKKS, CDC14A, ZMYND10, CRTAP, HERC2, NMNAT1, GNMT, ABCB11, MC2R, HJV, MCPH1, SLC24A1, MMACHC, KREMEN1, GCK, C8A, MPV17, WDR19, HGSNAT, CYP2R1, SDCCAG8, P4HTM, PMS2, MYO5B, STAT1, UNG, PPA2, CRYBB3, SLC25A19, SPTBN4, HPD, MMP2, CEP290, TTC8, MMP21, TAP1, LARS2, PEX16, FAH, VPS33B, TNFRSF10B, DUOX2, TULP1, GPC6, HOXB1, POC1B, PAX7, SYNJ1, AGL, GORAB, FANCA, EPS8L2, NDUFA9, RP1, CDH11, ACOX1, AFG2A, LAMA1, HIBCH, EARS2, MSH3, RAB3GAP2, FKTN, MLYCD, CIT, SAR1B, TGM5, PDHB, GH1, AIRE, CDAN1, MOGS, MGP, TFRC, MGME1, SERPINB7, SEC23A, SDR9C7, DSP, SPEF2, NUBPL, OXR1, IMPG1, STAMBP, GUCY2D, HPS6, TSEN54, IRAK4, NDUFS1, GJB6, RNASEH2C, TSHB, DCAF17, PHGDH, ERCC6, ACY1, TWIST2, TRAPPC9, CRADD, PRLR, CARS2, CPA6, CDH23, PIGH, NDUFAF6, F2, SLC12A2, TNFRSF11A, CAPN1, GALK1, TTC5, RPGRIP1, CLN3, CUBN, ERCC6L2, SDHD, BMP1, JUP, VIPAS39, CTNS, UBA5, ALG2, EOGT, ELAC2, TG, FAT4, GLIS3, PCNT, GYS1, SLC4A11, IGFALS, KRT25, AARS2, HFE, HSPD1, C12orf57, PMP22, LYST, RYR1, PCSK1, MCCC1, MAPKBP1, TAT, UNC80, DNAH8, CYBA, SERPINF1, RELT, CHAT, ERCC3, CIB1, LRP5, FLVCR2, SFRP4, UMPS, HLCS, FECH, HK1, TK2, DUOXA2, ALB, GAMT, ABCA2, PTH1R, SUN5, MTMR2, GFER, SLC52A2, ESPN, LRPPRC, INVS, VPS13B, TPK1, RD3, TPP1, CLPB, MGAT2, ATM, IFT27, MOCS2, PEX26, SLC25A22, DNAH5, PHKB, HAVCR2, VRK1, FTCD, DHCR7, POLR3B, OXCT1, AGPS, ATP6V1A, DNAJB2, SEC24D, F7, RFC1, SAG, AHI1, RSPRY1, SLC26A2, TCN2, NDUFV2, RFX6, RTEL1, GLRA1, CYB5A, SLITRK6, FAN1, CCDC39, IMPA1, IMPG2, ITGA7, CYP1B1, CASR, MTR, DYNC1I2, OSGEP, SLC22A12, FARSB, TRAPPC6B, RDX, INPP5E, ALG3, PTS, SLC52A3, ABAT, AARS1, FGG, MLPH, ZBTB24, EIF2B4, CLCNKB, SLC25A1, VMA22, TACO1, RPIA, DNAJC21, TBX4, CD36, MTRFR, TRH, ASS1, PYCR2, DNAJC6, FARS2, AMT, NEK8, LPL, HPS3, F13B, ASPH, MEOX1, HMGCL, CNGB1, C19orf12, IQCB1, COQ4, GMPPB, ATP2A1, PEX5, ATP7B, PAPSS2, EDN3, RSPH3, EVC, HSD17B4, NEB, SLC1A4, SLC2A2, PLA2G6, USB1, HADHA, PRSS56, COG6, MYL2, RPE65, IFT81, PMM2, H6PD, KLHL3, PNPLA2, AMPD2, DAG1, YARS1, EPM2A, CNGB3, BMPER, SLC19A2, GPR68, STAC3, DNAH2, IDUA, FA2H, GRID2, CTDP1, MYL3, CACNA1B, VPS13C, PSMB10, RARS1, ATAD1, ARFGEF2, MYO15A, EPB41, CENPF, EFEMP2, NTRK1, PUS1, GDAP1, GPHN, FANCD2, TFR2, BCS1L, PUS3, WDR62, TSFM, PCDH12, TBC1D24, DAAM2, TBCE, SLC37A4, EXOSC9, MYLK, AGPAT2, DHCR24, FOXE3, KDELR2, TMPRSS6, BBS12, SGCG, SNAP29, FKBP10, DBT, COQ6, TSEN2, CACNA1D, MARS2, GIPC3, WWOX, HMGCS2, IFT80, NBAS, ABCC8, HOXC13, PEX7, ARL3, CREB3L1, ECHS1, EVC2, ERAL1, VPS13A, CYP11B1, MSMO1, RHO, FREM1, DST, POMT1, IL10RA, CEP83, CASQ2, CYP4V2, HSPG2, C1QB, LMAN1, SLC4A1, NADSYN1, SLC7A9, PKD1L1, SLC24A4, CEP135, ABHD5, LAMC2, MYBPC1, ALG9, GCM2, NGLY1, PRKRA, CLCN1, C5, OTOA, ARPC1B, GLRX5, FIG4, DNMT3B, VPS51, ITGB4, PLCB1, IKBKB, MMUT, KIF1A, FCSK, ANO5, MFRP, INTS1, MCM9, BCKDHB, PRRX1, ANTXR2, CHRNA3, LBR, PNP, COL4A4, WNT2B, MRPS2, DYM, AGA, CCDC88C, ATOH7, TBCK, RNASEH2A, COLQ, NADK2, DHODH, CD27, CEP250, DDR2, AGXT, FGFR3, COPB1, NRXN1, ALX4, ADAMTSL4, ROR2, DYSF, QDPR, PIK3R5, PADI6, ALX3, PIK3C2A, ENPP1, CA2, SLC13A5, EIF2B5, XPC, DPYD, FCN3, GNS, B3GLCT, ALDH18A1, ISCU, SELENON, FLG, COL27A1, ASPM, TANGO2, ERCC2, TCTN3, PDE6C, PIGG, MDH2, CRLF1, FZD6, WDR35, STIM1, TH, CHST14, MME, BMPR1B, PKLR, IREB2, SPG11, ATAD3A, VPS45, ALMS1, MVK, KATNB1, CSPP1, CSF3R, KRT10, HOGA1, F12, TTN, NT5C3A, HFM1, ABCD4, SCN4A, MPI, PRKN, MUSK, NDUFS7, NCAPD3, TYMP, GLRB, STAT5B, ADAM9, FOXI1, ATP13A2, NFS1, SLC36A2, RAB23, DDX59, CDHR1, ABCA1, SCNN1G, KIF14, RALGAPA1, CDH3, GGCX, ALG1, AIPL1, SBF2, KRT85, NDST1, NARS1, TECTA, LAMB3, TMC8, EPG5, ZNF408, AK1, IL11RA, BBS7, ALDOA, COLEC11, TRPV6, PIGO, SPINK5, MPO, GALNT2, ETFB, CHSY1, IDH3B, SGCD, AHCY, DCC, LTC4S, CPT2, ARV1, SORD, CYP4F22, DLD, IL7R, PTF1A, DNAAF19, ADCY6, ACADS, GRM1, GHSR, SPINT2, USH1C, PPP2R3C, LMNA, SPAG1, AUH, COX15, LPIN1, PIGV, NPHP4, QRSL1, PROC, LIG4, EXOC6B, ARL2BP, COL1A2, SLC9A3, NDUFAF1, SERPINH1, GUCY2C, RSPH1, NDUFAF4, NDUFS3, LDHD, PIGU, MTTP, CARS1, RTN4IP1, ALOXE3, AAAS, ZMPSTE24, CTSA, NCF4, NDE1, NIPAL4, TMPRSS15, IYD, DDC, NDUFS6, MCM10, SLC3A1, DLAT, NR0B2, LEPR, ANO10, HTRA1, RSPO2, RAX, SCNN1A, POLR3A, COX6A1, TTC7A, FANCM, CA8, DPH1, RIC1, MAGI2, TRAPPC11, GBE1, PANK2, CLDN1, AP4S1, SBDS, LFNG, APTX, RFXANK, POLG, NDUFS4, GRIN1, PLOD2, SCN9A, LRIG2, CERS3, IFT140, TMTC3, CTNNA2, EMC1, KCNJ1, SLURP1, TMEM138, CACNA2D2, CD81, FSHB, ATP6V0A4, GCNT2, POMGNT1, ABHD12, CLDN14, ADAMTS18, PRX, TTPA, SPEG, SLC25A15, ACO2, MRPL3, BBS5, AURKC, RSPO4, PSPH, PPIP5K2, CLN6, FBXO7, CFAP65, GLI1, ALDH1A3, SLC19A3, UGDH, SCO2, SECISBP2, DOLK, ZNF142, CPS1, MEFV, TASP1, SLC39A4, FKRP, UBE2T, TTC19, EIF3F, TMEM231, LTBP3, TMEM222, TTI2, PTPN14, QARS1, CFI, TAC3, RBP4, SAMHD1, MNS1, ROBO3, SLC12A3, DNMBP, COL6A3, AGRN, LONP1, KLC2, TENM3, GNAT1, CA5A, SLC34A2, BRCA1, ERCC8, SERPINC1, SH3TC2, ATR, MYBPC3, SCO1, SAMD9, KRT14, PPT1, TECRL, DDHD2, GRIP1, LAMA2, DHDDS, CD8A, PRSS12, NEU1, DSG4, LPAR6, TONSL, BRF1, TARS1, MPZL2, SUOX, UVSSA, SLC2A10, TPI1, ATIC, LMBRD1, CLDN16, PRMT7, POLE, GNRHR, DNAH9, PLEKHG2, OCA2, B9D2, KERA, HEPACAM, TSPEAR, ORC4, LRP2, SCN5A, COLGALT1, ALDH7A1, ABCG8, PIGL, PEX12, CLDN10, TMCO1, TNNT1, PHYH, ITGA3, HTT, B3GAT3, TEX14, WARS2, FTO, FDFT1, PIBF1, PIGK, SIL1, MECR, HPGD, INS, ADAMTSL2, IRF8, MYL1, SQSTM1, AIMP1, ACADM, MYO6, TCIRG1, LAMB1, SACS, NAGLU, FMO3, POMK, NHLRC2, MPL, MTHFS, BCHE, PIEZO1, MASP2, NAGS, TEC, SERAC1, ALKBH8, PGAM2, EML1, RXYLT1, DIAPH1, FXN, PYGM, LTBP1, ELOVL4, LOXHD1, OPA1, SLC11A2, POC1A, TAP2, GPI, PYCR1, CHRNA1, RDH5, SLC2A9, CPLANE1, MCOLN1, HAAO, PIGB, PROP1, PEX10, TRPM6, GALNT3, TCAP, DIS3L2, SMPD1, GM2A, HPS4, PCCA, IL36RN, CLCN7, KCNJ10, CHST6, SLX4, RTTN, DES, SUCLG1, GRN, MC4R, MLH1, ERCC5, PERP, IGFBP7, TMEM126B, SOX18, MPDZ, CANT1, RMND1, FUCA1, FGB, COL13A1, GLE1, LIPH, RAG2, GSR, LAMB2, FERMT3, RP1L1, FGF23, PREPL, SLC25A12, AGTR1, TRDN, SLC16A1, FBP1, FYCO1, PRF1, GPD1, ANK1, GRIK2, RECQL4, GPT2, ALG11, GLB1, CYP24A1, ITGB6, LRBA, GALC, DOK7, RPGRIP1L, HARS2, ALG6, CHKB, GFPT1, GLDC, EXTL3, ATP8B1, ACADSB, PARS2, DNM1L, MUTYH, PLG, MYO1E, HERC1, ALG8, CCBE1, NAXE, GALT, PADI3, MFSD2A, ABCB4, THG1L, HSD3B7, DYNC2H1, SLC38A8, DNAI1, NHLRC1, GP1BB, MOCOS, GRHPR, ALG12, JAM3, WFS1, PEX1, MYO5A, MATN3, VPS37A, DNAI2, ACAT1, ANKS6, FLVCR1, CNNM4, WDR73, PCCB, TMPRSS3, RAPSN, PINK1, GALNS, PDSS1, VDR, ANK3, PNPLA6, EXOSC3, GTPBP3, RORC, SLC4A4, RFX5, HMX1, IFT52, RAB18, LAMC3, EXT2, FRAS1, KIAA0825, NANS, KIZ, KIF7, CAD, NME8, ERBB3, COL4A3, IGHMBP2, BIN1, TMEM67, GJB3, DCT, ZP1, DARS1, GBA2, APOE, LIPT2, PRDM5, MYO3A, DNASE1L3, MAN1B1, CLN5, MYH11, FOXE1, HGD, TOE1, TRIOBP, GLUL, CLCF1, STT3A, DHPS, AKR1C2, RARS2, GALE, GAA, ST14, NKX6-2, SLC12A5, REN, LIPN, MSH6, FUT8, MERTK, RSPO1, SLC33A1, G6PC3, MTO1, NPR2, NPHP3, LIPC, KARS1, CNNM2, CYP27B1, ADAR, MYO7A, DNAH11, AVIL, GYG1, TALDO1, LMF1, DPYS, MEGF10, C1QBP, CHRNG, EIF2B1, SLC25A3, MPDU1, AGK, GRXCR1, ARL13B, SOST, HS2ST1, GCDH, RNF168, SURF1, XDH, SLC45A2, MYO18B, AMACR, CAPN3, KLHL41, DPAGT1, HAX1, MMP13, HGF, SDHA, WNT10A, STAR, MCCC2, DCDC2, IRX5, AASS, ARG1, FGA, IVD, IFT43, BFSP1, ISCA1, SPARC, PLCZ1, ABCA12, SCYL2, DDRGK1, SLC18A3, PDE6B, IL12RB1, LIPA, SLC30A10, ALDH3A2, PUS7, ELP2, EIF2B3, STRA6, PC, LHCGR, PDSS2, AMH, PDE6D, GLYCTK, NBEAL2, ALDH6A1, EYS, CSF1R, ATP5F1D, NSMCE2, VLDLR, CRYBB1, GYS2, ASPA, SLC6A20, UNC13D, ADAMTS13, ETFA, HBB, COASY, SGCA, PYGL, SLC39A14, LDLR, TBCD, LIM2, CCDC47, DHTKD1, MRAP, ALOX12B, GLDN, DNAH1, CEP78, CABP4, SERPINB8, VARS1, AP4M1, ADA2, PRPH2, HACE1, NDUFA10, NDUFA8, HHAT, CIB2, ARSB, SLC25A46, CCDC40, NEK9, FH, ITGA8, KIAA1549, TTC12, B9D1, NR2E3, BBS4, HESX1, PAX3, PCK2, UBR1, STAG3, PNPLA1, CYC1, HYCC1, PISD, DARS2, CACNA2D4, HEXA, PHOX2A, MYH2, NKX3-2, KISS1R, POLH, PIGT, SLC2A1, SLC7A7, IFT172, PIK3CD, HELLS, PKP1, MSTN, FGD4, CCN6, MAT1A, TMEM132E, UFC1, SLC1A1, ROM1, MYOD1, LARP7, ZFYVE26, NALCN, ECEL1, ALPK3, BCKDHA, CYP7B1, NDRG1, ORC1, INPP5K, AIMP2, ACAN, WNT1, CLDN19, POMC, WNT7A, NCF1, ITPR1, LSS, SLC6A9, TACSTD2, CHRND, P3H1, DNAAF4, MAPT, MSRB3, CPT1A, NARS2, DSC2, TMC1, HTRA2, ANGPTL3, SELENBP1, ASNS, SLC6A5, SLC25A26, NTNG2, LCA5, CEP104, FOLR1, REC114, PGAP1, DLL3, INSR, RDH12, ANKLE2, TELO2, CTH, TAPT1, OBSL1, ADA, ADK, CNTNAP2, UCHL1, PNPO, DHX38, ATP6V0A2, CC2D2A, NDUFA11, GNPTAB, NAGA, SPR, CYP21A2, SLC25A4, INPPL1, RAB3GAP1, COX20, NEK1, CPAP, PIGM, MFN2, GPSM2, MARS1, TBX19, KIRREL1, SCUBE3, DDHD1, CTSK, MAN2B1, ADSL, OTUD6B, VWA1, ARMC9, AGBL5, IPO8, DNAAF5, TYRP1, PTPRO, AP5Z1, L2HGDH, CYP11B2, SGCB, MMAB, GDF5, B3GALNT2, F5, TRIP11, ESR1, SGPL1, OAT, PIGF, HSD17B3, ACAD9, COL25A1, RNASEH2B, KIAA0586, SMO, NSUN2, IRF9, MESP2, DSTYK, UROS, MRPS22, DENND5A, NFASC, D2HGDH, B4GALT7, SLC24A5, SPTA1, CTC1, MLC1, ADGRV1, CFAP418, AP1S1, COQ9, TP73, EMP2, NEMF, TYR, TPO, LRSAM1, SUMF1, DRC2, LGI4, ADAMTS17, ACP4, TMEM107, TACR3, FLAD1, GATA5, PNKP, GFM2, SIX6, TTC21B, DSG1, LCT, NBN, PFKM, BSCL2, GEMIN5, CDK10, TYK2, TGDS, FBLN5, PEX2, TRMT1, MKS1, ALAD, IDH3A, PNPT1, HSPA9, PHKG2, PAM16, SLC26A4, GSS, CTSC, CUL7, B3GALT6, ILDR1, BLTP1, POR, DNAAF1, DMXL2, SMOC1, FANCI, HSD3B2, GJB2, PXDN, IBA57, KLHL40, UNC45A, TRIP4, EPCAM, GUSB, MYPN, SLC35C1, XPA, NPHP1, APOB, SLC5A2, PCYT2, PLOD3, ZAP70, ASL, SMARCD2, SETX, APRT, COG1, BBS1, PSAT1, SLC29A3, TTLL5, GCGR, DPM1, ZNF341, BBS10, CD3G, SMARCAL1, NT5E, COL6A1, KDM5B, TOP3A, STRADA, PRICKLE1, COLEC10, CYP27A1, PEX6, PAX1, KRT5, GHRHR, COL6A2, CBS, GPAA1, NDUFS2, SGSH, FERRY3, KIF1C, KRT18, IFT122, C3, ITGA6, SI, PCBD1, C1QA, ITCH, SLC26A3, COX4I1, SLC5A5, UNC45B, CEP164, DOCK6, UGP2, SLC6A19, AQP2, DOCK8, CEP41, MYORG, HR, PDE2A, BSND, RAB27A, SCARB2, LEP, KRT83, ACE, LRRC32, TRIT1, PGM1, ACAD8, FLNB, COL18A1, TWNK, NTHL1, CP, DGUOK, SUCLA2, ATG7, GFM1, TMC6, GRM7, RPL3L, CLN8, ETHE1, NNT, TGM1, CCT5, WNK1, CHRNE, PDHX, RFT1, PSAP, LIPT1, WDPCP, EXOC2, IQCE, SKIC2, PDXK, AEBP1, HIKESHI, KCNQ1, CAPN15, C2CD3, DBH, EIF2AK4, DNAJB13, ACTL6B, ABCA3, DSC3, MOCS1, RLBP1, ADAMTS2, MSH2, PLA2G7, CRB2, COL7A1, DSG3, PLCE1, ETFDH, UQCRC2, P2RY12, ADAMTS3, SLC7A14, TNFRSF13B, DHH, SPTBN2, LTBP4, GCLC, POMGNT2, RCBTB1, NDUFV1, PLEKHG5, DCLRE1C, RAB33B, RRM2B, PLCB4, FANCC, TJP2, SLC34A1, DMGDH, PROM1, KYNU, KY, POMT2, ARSA, HINT1, STAT2, BRCA2, KDSR, ADSS1, FOXRED1, CNGA3, LRTOMT, SDHAF1, SYNE1, MTHFR, C2, MYH7, F10, VAMP1, CYP26C1, SLC5A6, QRICH2, CLCN2, ORC6, GBA1, GNPAT, TUSC3, COL11A1, MAK, ALDH4A1, PCDH15, DCPS, CYP17A1, TMEM237, CABP2, BBS2, CYB5R3, ANO6, CATSPER1, NGF, TRAPPC4, TNIK, OTOF, CFD, VPS41, WDR1, CTPS1, SLC25A13, FBXL4, MASP1, IL2RB, GZF1, MANBA, AK2, PIGN, AMHR2, CHMP1A, LRPAP1, SLC35D1, PLAA, AFP, HSD11B2, ABCC6, PEPD, SRD5A2, HES7, NDUFAF2, GRM6, RBCK1, TNFRSF11B, NFU1, SLC34A3, CFTR, XPNPEP3, LHX3, MEGF8, ACP5, CLRN1, BTD, TRMU, ALG14, SELENOI, FERMT1, ESCO2, SLC22A5, NUP62, RIPK1, SLC5A1, FANCE, RAD51C, CRIPT, LMOD3, WEE2, PGAP3, MCM3AP, OTOGL, MMAA, SKIC3, PIEZO2, COL17A1, POLR1C, CDK5RAP2, PITRM1, TRAPPC2L, SLCO2A1, PLOD1, EXOSC2, ECM1, SC5D, ITGB2, CRPPA, ELP1, CYP2U1, TTC21A, EGF, LZTR1, AKR1D1, PYROXD1, RAB28, RAD50, HADHB, GP9, DOCK3, NR1H4, MMADHC, VAC14, ITGA2B, MTRR
Column: 41525_2023_383_MOESM2_ESM.xlsx-Supp_Table3_WBBC_GCR-SYMBOL
Caption: Supplementary Tables 1-11

Paper: PMC10661700 (part 3 of 6)
